Paper: PMC4006724
Source: Rummagene, which extracts columns of genes from supplementary tables. Genes are given as human symbols even where the study used another organism, and not in the table's order.

Column: pgen.1004319.s007.xlsx-Table_S2A-Imprinted_Gene
Caption: and 3_3. There were 617 statistically significant ARDs in FNY01_3_2 and 611 in 3_3 (**Table S2A–C**)  Statistically significant regions in FNY01 3_2 (A), 3_3 (B) or the combined 3_2 and 3_3 tracks (C). Asynchronously replicated Domains (ARD) and core ARD were defined as discussed in the text. Imprinted genes and imprinted status are from geneimprint.com. When multiple genes are present in the same regions, only one of the gene is shown. Calculations for the p and q-values is described in the text. Coverage: Fraction of 500 bp windows in the ARD that contained at least one SNP. ARD Delay: Average of the differences of the S/G1 copy number ratio from the maternal and paternal homologs multiple by 480 (which is the length of the S phase in minutes). A factor 1.2 was applied to take into consideration the fact that the TimEX value ranged from 0.9 to 2.1 rather that the theoretical 1 to 2 Length (core): length of the core in bases (or sum of the length of the core when ARD contain more than one core). Delay (core): same calculation as ARD delay but taking into consideration the windows present in the core.(XLSX)  Click here for additional data file
Genes (32): DLGAP2, MKRN3, TMEM255B, USB1, LIN28B, ZNF738, AMPD3, NKAIN3, SGCE, HES1, MAGI2, DDC, ZFAT, C9orf85, ABCG8, GLIS3, MPC1, TMEM60, NTM, TMEM88, SLC4A2, CHST8, DGCR6, L3MBTL1, FERMT2, GFI1, HOXA2, MRGBP, GLI3, VAX2, EGFL7, WT1

Column: pgen.1004319.s007.xlsx-Table_S2B-Imprinted_Gene
Genes (28): HOXB2, NKAIN3, L3MBTL1, NPAP1, DDC, ZIC1, LIN28B, HSPA6, DLGAP2, HOXC9, USB1, PIERCE1, FAM50B, FBRSL1, SGCE, CDH18, BMP8B, ABCG8, ALDH1L1, ZNF738, ZNF229, FOXF1, CSF2, GATA3, ZFAT, KCNK9, CYP1B1, PURG

Column: pgen.1004319.s007.xlsx-Table_S2C-Imprinted_Gene
Genes (35): SGCE, SLC4A2, MRAP2, ZFAT, GLIS3, GATA3, NKAIN3, DGCR6, GNAS, PIERCE1, DDC, KCNQ1, HOXA2, GFI1, DLGAP2, MRGBP, INPP5F, HSPA6, USB1, FERMT2, TMEM255B, PURG, ABCG8, LIN28B, SIM2, C9orf85, FAM50B, APBA1, L3MBTL1, ZNF229, ZFP36L2, ZNF738, DVL1, NPAP1, CMKLR2

Column: pgen.1004319.s008.xlsx-Sheet1-Refseq_Name
Caption: predicted genes was obtained from the geneimprint.com web site. The list is reproduced in **Table S3**  List of imprinted genes and their timing asynchrony in erythroblasts. See text for definition of ARD, core ARD and method to calculate the delays. Some ARD exhibited several cores other did not have any detectable core with the parameter used in the island finder.(XLSX)  Click here for additional data file
Genes (158): VAX2, FBRSL1, KLF14, PHPT1, DIRAS3, SNRPN, ZDBF2, SLC4A2, FERMT2, ZNF597, DGCR6, DVL1, ZNF225, NPAP1, DLX5, ATP10A, PIERCE1, VENTX, USB1, MEST, LY6D, LIN28B, NTM, IFITM1, BTNL2, TMEM88, ZIM2, CDK4, FASTK, SIM2, DGCR6L, PPP1R9A, HOXA5, RPL22, ZIC1, HSPA6, EGFL7, ZNF738, PHLDA2, NKX6-2, ZFP36L2, TSHZ3, MRGBP, PURG, EVX1, COL9A3, CMKLR2, MAGEL2, GNAS, CELF4, HOXA11, COXFA4, GAREM1, B4GALNT4, NKAIN3, GPT, CHMP2A, CFAP46, FUCA1, DLGAP2, MCTS2, TFPI2, PEG10, TMEM60, HOXA3, INPP5F, CHST8, ANO1, FGFRL1, KBTBD3, HOXA4, SOX8, MKRN3, PLAGL1, LDB1, CS, PTPN14, GATA3, SLC67A1, FAM50B, DDC, ACD, SGCE, GLIS3, C9orf85, BMP8B, SALL1, COPS9, CDKN1C, RB1, LILRB4, MRAP2, WT1, L3MBTL1, MAGI2, NAP1L5, ABCC9, KCNQ1, PKP3, HOXB3, WRAP73, HES1, GFI1, HOXC9, NDN, ISM1, H2BC26, CCDC85A, ADAMTS16, SPON2, TIGD1, CSF2, PEG3, GLI3, RAB1B, DLK1, HOXB2, PAOX, NLRP2, HOXC4, FOXF1, ZNF229, GRB10, LMX1B, OBSCN, UVSSA, TMEM255B, PEX10, SLC22A2, OSBPL5, MZF1, BLCAP, NAA60, CYP1B1, ABCG8, RBP5, NNAT, KCNK9, ZFAT, OR11L1, PLPP2, E2F7, APBA1, LRRTM1, ZC3H12C, INS, UBE3A, TP73, IGF2, ALDH1L1, CDH18, TMEM52, HOXA2, CPA4, OTX1, PRDM16, FOXG1, SLC22A3
